Paper: PMC4045804 (part 1 of 2)
Source: Rummagene, which extracts columns of genes from supplementary tables. Genes are given as human symbols even where the study used another organism, and not in the table's order.

Column: pone.0098718.s002.xlsx-10-Gene_Sym
Caption: Deep-sequencing data for 22 pure pancreatic juice in chronic pancreatitis. (XLSX)  Click here for additional data file
Genes (21): VHL, FGFR2, ATM, PIK3CA, STK11, HNF1A, NOTCH1, AKT1, CDKN2A, APC, KRAS, RET, ALK, PDGFRA, EGFR, ERBB2, ERBB4, SMAD4, MET, KDR, FGFR3

Column: pone.0098718.s002.xlsx-11-Gene_Sym
Caption: Deep-sequencing data for 22 pure pancreatic juice in chronic pancreatitis. (XLSX)  Click here for additional data file
Genes (9): MET, ERBB2, FGFR3, ATM, KDR, APC, FGFR2, PDGFRA, RET

Column: pone.0098718.s002.xlsx-12-Gene_Sym
Caption: Deep-sequencing data for 22 pure pancreatic juice in chronic pancreatitis. (XLSX)  Click here for additional data file
Genes (10): ATM, RET, FGFR3, PDGFRA, FGFR2, SMO, KDR, MET, PIK3CA, APC

Column: pone.0098718.s002.xlsx-13-Gene_Sym
Caption: Deep-sequencing data for 22 pure pancreatic juice in chronic pancreatitis. (XLSX)  Click here for additional data file
Genes (7): APC, PDGFRA, KDR, ATM, FGFR3, ERBB2, EGFR

Column: pone.0098718.s002.xlsx-14-Gene_Sym
Caption: Deep-sequencing data for 22 pure pancreatic juice in chronic pancreatitis. (XLSX)  Click here for additional data file
Genes (12): ALK, ATM, NOTCH1, RET, ERBB2, KDR, FGFR3, TP53, FGFR2, SMO, APC, PDGFRA

Column: pone.0098718.s002.xlsx-15-Gene_Sym
Caption: Deep-sequencing data for 22 pure pancreatic juice in chronic pancreatitis. (XLSX)  Click here for additional data file
Genes (7): PDGFRA, KIT, FGFR3, KDR, ERBB2, APC, SMO

Column: pone.0098718.s002.xlsx-16-Gene_Sym
Caption: Deep-sequencing data for 22 pure pancreatic juice in chronic pancreatitis. (XLSX)  Click here for additional data file
Genes (8): KDR, PDGFRA, KIT, ERBB2, FGFR2, FGFR3, TP53, APC

Column: pone.0098718.s002.xlsx-17-Gene_Sym
Caption: Deep-sequencing data for 22 pure pancreatic juice in chronic pancreatitis. (XLSX)  Click here for additional data file
Genes (11): FGFR2, STK11, RET, APC, TP53, KDR, KIT, ATM, PDGFRA, AKT1, FGFR3

Column: pone.0098718.s002.xlsx-18-Gene_Sym
Caption: Deep-sequencing data for 22 pure pancreatic juice in chronic pancreatitis. (XLSX)  Click here for additional data file
Genes (10): RET, SMO, PIK3CA, ATM, FGFR2, FGFR3, NPM1, KDR, PDGFRA, APC

Column: pone.0098718.s002.xlsx-19-Gene_Sym
Caption: Deep-sequencing data for 22 pure pancreatic juice in chronic pancreatitis. (XLSX)  Click here for additional data file
Genes (9): FGFR3, RET, TP53, KIT, APC, FGFR2, EGFR, PDGFRA, KDR

Column: pone.0098718.s002.xlsx-20-Gene_Sym
Caption: Deep-sequencing data for 22 pure pancreatic juice in chronic pancreatitis. (XLSX)  Click here for additional data file
Genes (9): ATM, PDGFRA, ALK, APC, ERBB2, FGFR3, FGFR2, KDR, RET

Column: pone.0098718.s002.xlsx-21-Gene_Sym
Caption: Deep-sequencing data for 22 pure pancreatic juice in chronic pancreatitis. (XLSX)  Click here for additional data file
Genes (10): APC, FGFR2, RET, FGFR3, PIK3CA, ERBB2, PDGFRA, KIT, MPL, KDR

Column: pone.0098718.s002.xlsx-22-Gene_Sym
Caption: Deep-sequencing data for 22 pure pancreatic juice in chronic pancreatitis. (XLSX)  Click here for additional data file
Genes (9): ATM, EGFR, FGFR3, APC, SMARCB1, PDGFRA, FGFR2, KDR, RET

Column: pone.0098718.s002.xlsx-23-Gene_Sym
Caption: Deep-sequencing data for 22 pure pancreatic juice in chronic pancreatitis. (XLSX)  Click here for additional data file
Genes (9): SMO, FGFR3, PDGFRA, KIT, ATM, RET, SMAD4, KDR, APC

Column: pone.0098718.s002.xlsx-24-Gene_Sym
Caption: Deep-sequencing data for 22 pure pancreatic juice in chronic pancreatitis. (XLSX)  Click here for additional data file
Genes (6): AKT1, KDR, ERBB2, APC, FGFR3, PDGFRA

Column: pone.0098718.s002.xlsx-25-Gene_Sym
Caption: Deep-sequencing data for 22 pure pancreatic juice in chronic pancreatitis. (XLSX)  Click here for additional data file
Genes (10): KRAS, APC, KDR, RET, ERBB2, PIK3CA, FGFR2, PDGFRA, FGFR3, AKT1

Column: pone.0098718.s002.xlsx-26-Gene_Sym
Caption: Deep-sequencing data for 22 pure pancreatic juice in chronic pancreatitis. (XLSX)  Click here for additional data file
Genes (9): RET, PDGFRA, ERBB2, FGFR3, AKT1, FGFR2, KDR, PIK3CA, APC

Column: pone.0098718.s002.xlsx-27-Gene_Sym
Caption: Deep-sequencing data for 22 pure pancreatic juice in chronic pancreatitis. (XLSX)  Click here for additional data file
Genes (9): PDGFRA, SMO, EGFR, FGFR2, FGFR3, KDR, ERBB2, APC, RET

Column: pone.0098718.s002.xlsx-28-Gene_Sym
Caption: Deep-sequencing data for 22 pure pancreatic juice in chronic pancreatitis. (XLSX)  Click here for additional data file
Genes (10): ATM, PDGFRA, FGFR3, ERBB2, KDR, FGFR2, EGFR, SMO, APC, RET

Column: pone.0098718.s002.xlsx-29-Gene_Sym
Caption: Deep-sequencing data for 22 pure pancreatic juice in chronic pancreatitis. (XLSX)  Click here for additional data file
Genes (12): TP53, RET, ERBB2, KDR, ATM, EGFR, APC, PDGFRA, GNAS, SMARCB1, FGFR2, FGFR3

Column: pone.0098718.s002.xlsx-30-Gene_Sym; pone.0098718.s004.xlsx-134-Gene_Sym; pone.0098718.s001.xlsx-3-Gene_Sym; pone.0098718.s003.xlsx-57-Gene_Sym; pone.0098718.s003.xlsx-61-Gene_Sym
Caption: Deep-sequencing data for 22 pure pancreatic juice in chronic pancreatitis. (XLSX)  Click here for additional data file
Genes (7): ERBB2, FGFR3, PDGFRA, RET, KDR, FGFR2, APC

Column: pone.0098718.s002.xlsx-31-Gene_Sym
Caption: Deep-sequencing data for 22 pure pancreatic juice in chronic pancreatitis. (XLSX)  Click here for additional data file
Genes (7): KDR, ERBB2, ALK, PDGFRA, FGFR3, APC, FGFR2

Column: pone.0098718.s004.xlsx-71-Gene_Sym
Caption: have been attached as supporting information to this paper as Microsoft Excel-formatted files (File S1–**S4**)  Deep-sequencing data for 82 pure pancreatic juice in intraductal papillary mucinous neoplasms (IPMN). (XLSX)  Click here for additional data file
Genes (26): PTPN11, TP53, PDGFRA, SRC, GNAS, MLH1, EGFR, KDR, APC, ABL1, FGFR2, SMARCB1, MET, HRAS, CDH1, ATM, FGFR3, IDH1, PIK3CA, RB1, ERBB4, ALK, KRAS, CSF1R, ERBB2, RET

Column: pone.0098718.s004.xlsx-72-Gene_Sym
Genes (10): PDGFRA, APC, GNAS, FGFR2, FGFR3, KRAS, ERBB2, RET, KDR, AKT1

Column: pone.0098718.s004.xlsx-73-Gene_Sym
Genes (9): ERBB2, SMO, STK11, FGFR2, FGFR3, PDGFRA, APC, KDR, RET

Column: pone.0098718.s004.xlsx-74-Gene_Sym
Genes (13): PIK3CA, FGFR2, ATM, ERBB2, EGFR, PDGFRA, KDR, APC, FGFR3, TP53, PTPN11, ALK, RET

Column: pone.0098718.s004.xlsx-75-Gene_Sym
Genes (13): PDGFRA, NOTCH1, FGFR3, KDR, APC, KRAS, ATM, ERBB2, KIT, RET, FGFR2, PIK3CA, GNAS

Column: pone.0098718.s004.xlsx-76-Gene_Sym
Genes (13): FGFR2, KRAS, ERBB2, PIK3CA, RET, AKT1, TP53, ALK, PDGFRA, FGFR3, APC, KDR, ATM

Column: pone.0098718.s004.xlsx-77-Gene_Sym
Genes (10): KDR, FGFR3, ATM, RET, APC, KRAS, FGFR2, ERBB2, AKT1, PDGFRA

Column: pone.0098718.s004.xlsx-78-Gene_Sym
Genes (10): KRAS, FGFR2, NOTCH1, APC, FGFR3, RET, PDGFRA, AKT1, KDR, ERBB2

Column: pone.0098718.s004.xlsx-79-Gene_Sym
Genes (10): RET, EGFR, ALK, PDGFRA, KDR, APC, PIK3CA, FGFR3, ATM, FGFR2

Column: pone.0098718.s004.xlsx-80-Gene_Sym
Genes (15): ERBB2, APC, ERBB4, KRAS, FGFR2, GNAS, SMAD4, SMO, PIK3CA, TP53, RET, PDGFRA, FGFR3, KDR, ALK

Column: pone.0098718.s004.xlsx-81-Gene_Sym
Genes (31): FGFR3, FBXW7, TP53, ATM, MPL, PDGFRA, AKT1, PTEN, CSF1R, BRAF, EGFR, FGFR2, KRAS, PTPN11, NOTCH1, RET, PIK3CA, FLT3, HRAS, ABL1, IDH1, SMARCB1, ERBB2, SMAD4, RB1, HNF1A, KIT, APC, KDR, ERBB4, ALK

Column: pone.0098718.s004.xlsx-82-Gene_Sym
Genes (12): FGFR2, PDGFRA, FGFR3, ERBB2, GNAS, STK11, KRAS, AKT1, MLH1, RET, KDR, APC

Column: pone.0098718.s004.xlsx-83-Gene_Sym
Genes (14): FGFR3, APC, KIT, RET, FGFR2, PIK3CA, PDGFRA, ATM, GNAS, ERBB2, ALK, KDR, ERBB4, SMO

Column: pone.0098718.s004.xlsx-84-Gene_Sym
Genes (11): FGFR3, FGFR2, SMAD4, SMO, RET, ERBB2, APC, KDR, ATM, KRAS, PDGFRA

Column: pone.0098718.s004.xlsx-85-Gene_Sym
Genes (12): GNAS, PIK3CA, FGFR2, PDGFRA, ATM, APC, RET, STK11, ERBB2, FGFR3, KRAS, KDR

Column: pone.0098718.s004.xlsx-86-Gene_Sym
Genes (12): FGFR3, EGFR, PDGFRA, RET, GNAS, KDR, APC, MET, SMAD4, ERBB2, BRAF, FGFR2

Column: pone.0098718.s004.xlsx-87-Gene_Sym
Genes (12): ERBB2, APC, FGFR2, CTNNB1, SMAD4, RET, FGFR3, KRAS, GNAS, PDGFRA, PIK3CA, KDR

Column: pone.0098718.s004.xlsx-88-Gene_Sym
Genes (13): PIK3CA, FGFR2, MET, RET, APC, FGFR3, KDR, GNAS, PDGFRA, KRAS, ATM, STK11, ERBB2

Column: pone.0098718.s004.xlsx-89-Gene_Sym
Genes (15): APC, RET, PDGFRA, SMO, FGFR3, KDR, KRAS, CDKN2A, ALK, MET, ERBB2, GNAS, SMAD4, ATM, FGFR2

Column: pone.0098718.s004.xlsx-90-Gene_Sym
Genes (15): APC, ERBB2, PDGFRA, PIK3CA, ALK, ATM, SMO, KRAS, RET, STK11, FGFR3, FGFR2, ERBB4, KDR, TP53

Column: pone.0098718.s004.xlsx-91-Gene_Sym
Genes (10): FGFR2, KRAS, EGFR, FGFR3, KDR, MET, NPM1, APC, ERBB2, PDGFRA

Column: pone.0098718.s004.xlsx-92-Gene_Sym
Genes (13): ERBB2, CTNNB1, KDR, GNAS, ATM, ERBB4, EGFR, KRAS, FGFR2, RET, APC, PDGFRA, FGFR3

Column: pone.0098718.s004.xlsx-93-Gene_Sym; pone.0098718.s004.xlsx-144-Gene_Sym
Genes (15): PDGFRA, TP53, FGFR2, RET, FGFR3, ALK, ATM, KRAS, STK11, EGFR, ERBB2, APC, KDR, GNAS, KIT

Column: pone.0098718.s004.xlsx-94-Gene_Sym
Genes (12): FGFR2, ERBB2, PIK3CA, FGFR3, KDR, RET, KRAS, ATM, ERBB4, PDGFRA, GNAS, APC

Column: pone.0098718.s004.xlsx-95-Gene_Sym; pone.0098718.s004.xlsx-146-Gene_Sym
Genes (10): PDGFRA, KDR, ATM, RET, TP53, FGFR3, APC, FGFR2, STK11, ERBB2

Column: pone.0098718.s004.xlsx-96-Gene_Sym
Genes (10): KDR, ERBB2, RET, PIK3CA, PDGFRA, ALK, FGFR3, EGFR, APC, FGFR2

Column: pone.0098718.s004.xlsx-97-Gene_Sym
Genes (12): RET, GNAS, KRAS, KIT, FGFR3, ERBB2, PDGFRA, KDR, MLH1, FGFR2, APC, TP53

Column: pone.0098718.s004.xlsx-98-Gene_Sym
Genes (9): APC, KRAS, KIT, FGFR3, KDR, RET, ERBB2, ATM, PDGFRA

Column: pone.0098718.s004.xlsx-99-Gene_Sym
Genes (11): KDR, STK11, SMARCB1, ATM, HRAS, PDGFRA, ERBB2, FGFR3, APC, RET, FGFR2

Column: pone.0098718.s004.xlsx-100-Gene_Sym
Genes (11): TP53, KDR, ERBB2, APC, ATM, FGFR3, RET, KIT, CDKN2A, SMARCB1, PDGFRA

Column: pone.0098718.s004.xlsx-101-Gene_Sym
Genes (13): JAK3, ERBB2, GNAS, KDR, PDGFRA, SMARCB1, CDKN2A, RET, ATM, FGFR2, PIK3CA, APC, FGFR3

Column: pone.0098718.s004.xlsx-102-Gene_Sym
Genes (9): PDGFRA, FGFR3, ERBB2, KDR, TP53, GNAS, RET, FGFR2, APC

Column: pone.0098718.s004.xlsx-103-Gene_Sym
Genes (9): ATM, SMARCB1, PDGFRA, APC, RET, FGFR2, ERBB2, KDR, FGFR3

Column: pone.0098718.s004.xlsx-104-Gene_Sym
Genes (8): SMARCB1, APC, FGFR2, FGFR3, RET, KDR, ATM, PDGFRA

Column: pone.0098718.s004.xlsx-105-Gene_Sym
Genes (12): EGFR, KDR, KRAS, RET, TP53, GNAS, FGFR3, FGFR2, STK11, PDGFRA, APC, ERBB2

Column: pone.0098718.s004.xlsx-106-Gene_Sym
Genes (9): KDR, KRAS, FGFR3, FGFR2, RET, ERBB2, GNAS, ATM, PDGFRA

Column: pone.0098718.s004.xlsx-107-Gene_Sym
Genes (7): FGFR3, KDR, PDGFRA, FGFR1, RET, TP53, APC

Column: pone.0098718.s004.xlsx-108-Gene_Sym
Genes (8): APC, RET, PDGFRA, ERBB2, FGFR3, KDR, FGFR2, TP53

Column: pone.0098718.s004.xlsx-109-Gene_Sym
Genes (9): ERBB2, FGFR2, AKT1, PDGFRA, FGFR3, ATM, APC, RET, KDR

Column: pone.0098718.s004.xlsx-110-Gene_Sym
Genes (13): KIT, GNAS, KDR, APC, FGFR3, ERBB2, PDGFRA, EGFR, FGFR2, ATM, SMARCB1, SMO, RET

Column: pone.0098718.s004.xlsx-111-Gene_Sym
Genes (11): FGFR3, APC, MLH1, FGFR2, TP53, ERBB2, AKT1, RET, KDR, PDGFRA, EGFR

Column: pone.0098718.s004.xlsx-112-Gene_Sym
Genes (6): KDR, ATM, PDGFRA, APC, FGFR3, ERBB2

Column: pone.0098718.s004.xlsx-113-Gene_Sym
Genes (9): ERBB2, PDGFRA, FGFR3, SMO, SMARCB1, FGFR2, KDR, RET, APC

Column: pone.0098718.s004.xlsx-114-Gene_Sym
Genes (10): TP53, KIT, KRAS, GNAS, PDGFRA, PIK3CA, APC, FGFR3, SMO, KDR

Column: pone.0098718.s004.xlsx-115-Gene_Sym
Genes (9): KDR, TP53, APC, FGFR3, KIT, GNAS, ERBB2, FGFR2, PDGFRA

Column: pone.0098718.s004.xlsx-116-Gene_Sym
Genes (15): FGFR2, PIK3CA, FGFR3, ERBB2, SMARCB1, KDR, KRAS, APC, GNAS, ATM, EGFR, RET, PDGFRA, SMAD4, TP53

Column: pone.0098718.s004.xlsx-117-Gene_Sym
Genes (10): KIT, PDGFRA, RET, ATM, EGFR, ERBB4, FGFR2, APC, FGFR3, KDR

Column: pone.0098718.s004.xlsx-118-Gene_Sym
Genes (10): SMO, FGFR2, PDGFRA, FGFR3, AKT1, APC, KDR, GNAS, ERBB2, ATM

Column: pone.0098718.s004.xlsx-119-Gene_Sym
Genes (10): APC, KRAS, RET, SMO, KDR, ERBB2, FGFR2, PDGFRA, FGFR3, STK11

Column: pone.0098718.s004.xlsx-120-Gene_Sym
Genes (8): KDR, STK11, RET, APC, FGFR2, FGFR3, ERBB2, PDGFRA

Column: pone.0098718.s004.xlsx-121-Gene_Sym
Genes (16): KRAS, ERBB4, SMAD4, RET, EGFR, PIK3CA, APC, ATM, FGFR3, HRAS, KDR, FGFR2, ERBB2, PDGFRA, ALK, GNAS

Column: pone.0098718.s004.xlsx-122-Gene_Sym
Genes (7): KDR, FGFR3, KIT, PDGFRA, APC, ERBB2, TP53

Column: pone.0098718.s004.xlsx-123-Gene_Sym
Genes (8): EGFR, FGFR3, ATM, PDGFRA, KDR, PIK3CA, ERBB2, FGFR2

Column: pone.0098718.s004.xlsx-124-Gene_Sym
Genes (7): PDGFRA, FGFR2, APC, KDR, SMARCB1, FGFR3, ERBB2

Column: pone.0098718.s004.xlsx-125-Gene_Sym
Genes (10): PDGFRA, APC, SMARCB1, ATM, KDR, RET, ERBB2, EGFR, FGFR3, FGFR2

Column: pone.0098718.s004.xlsx-126-Gene_Sym
Genes (12): FGFR2, ERBB2, PIK3CA, KIT, APC, FGFR3, PDGFRA, RET, ERBB4, KDR, ATM, GNAS

Column: pone.0098718.s004.xlsx-127-Gene_Sym
Genes (8): APC, PDGFRA, FGFR3, AKT1, TP53, KIT, ATM, GNAS

Column: pone.0098718.s004.xlsx-128-Gene_Sym
Genes (9): FGFR3, APC, KIT, RET, ATM, PDGFRA, ERBB2, EGFR, KDR

Column: pone.0098718.s004.xlsx-129-Gene_Sym
Genes (8): FGFR3, ERBB2, APC, PDGFRA, FGFR2, KDR, RET, MET

Column: pone.0098718.s004.xlsx-130-Gene_Sym
Genes (11): RET, MPL, APC, KDR, ERBB2, KIT, FGFR2, PDGFRA, FGFR3, AKT1, TP53

Column: pone.0098718.s004.xlsx-131-Gene_Sym
Genes (7): RET, KDR, ERBB2, FGFR3, ATM, APC, PDGFRA

Column: pone.0098718.s004.xlsx-132-Gene_Sym
Genes (8): EGFR, ERBB2, KDR, CTNNB1, FGFR3, PDGFRA, APC, ATM

Column: pone.0098718.s004.xlsx-133-Gene_Sym
Genes (8): FGFR2, KDR, PDGFRA, FGFR3, APC, ATM, EGFR, SMAD4

Column: pone.0098718.s004.xlsx-135-Gene_Sym
Genes (8): FGFR3, PDGFRA, RET, APC, FGFR2, SMO, SMAD4, TP53

Column: pone.0098718.s004.xlsx-136-Gene_Sym
Genes (12): FGFR3, RET, SMO, KDR, KRAS, APC, SMAD4, PIK3CA, ATM, FGFR2, ERBB2, PDGFRA

Column: pone.0098718.s004.xlsx-137-Gene_Sym
Genes (13): ERBB2, SMAD4, APC, PDGFRA, FGFR3, PIK3CA, KIT, KDR, FGFR2, CDKN2A, EGFR, ATM, RET

Column: pone.0098718.s004.xlsx-138-Gene_Sym
Genes (7): EGFR, RET, AKT1, FGFR3, PDGFRA, APC, KDR

Column: pone.0098718.s004.xlsx-139-Gene_Sym
Genes (8): TP53, PDGFRA, RET, APC, ERBB2, EGFR, KDR, FGFR3

Column: pone.0098718.s004.xlsx-140-Gene_Sym
Genes (11): KRAS, FGFR3, FGFR2, ERBB2, EGFR, APC, SMAD4, PDGFRA, SMO, GNAS, KDR

Column: pone.0098718.s004.xlsx-141-Gene_Sym
Genes (23): FGFR3, KIT, ERBB4, GNAS, PDGFRA, FGFR1, PTPN11, FBXW7, ATM, EGFR, MET, PIK3CA, FLT3, SMO, KDR, RET, RB1, HNF1A, ALK, FGFR2, APC, STK11, ABL1

Column: pone.0098718.s004.xlsx-142-Gene_Sym
Genes (11): TP53, APC, RET, AKT1, FGFR2, ATM, ERBB2, PDGFRA, KDR, ERBB4, FGFR3

Column: pone.0098718.s004.xlsx-143-Gene_Sym
Genes (13): FGFR2, KDR, ERBB2, ATM, RET, AKT1, PDGFRA, PIK3CA, APC, KRAS, GNAS, FGFR3, EGFR

Column: pone.0098718.s004.xlsx-145-Gene_Sym
Genes (11): ERBB2, PIK3CA, FGFR2, AKT1, SMAD4, FGFR3, PDGFRA, KDR, APC, PTEN, ALK

Column: pone.0098718.s004.xlsx-147-Gene_Sym
Genes (15): SMO, MLH1, GNAS, APC, FGFR3, RB1, RET, PDGFRA, KDR, FGFR2, EGFR, ATM, KRAS, ERBB2, ALK

Column: pone.0098718.s004.xlsx-148-Gene_Sym
Genes (10): PTPN11, RET, FGFR2, EGFR, FGFR3, ERBB2, PDGFRA, APC, KDR, GNAS

Column: pone.0098718.s004.xlsx-149-Gene_Sym
Genes (13): ERBB2, FGFR2, ALK, APC, SMARCB1, PDGFRA, RET, KRAS, EGFR, KDR, PIK3CA, GNAS, FGFR3

Column: pone.0098718.s004.xlsx-150-Gene_Sym
Genes (10): ERBB2, ALK, APC, MET, KDR, AKT1, RET, PDGFRA, FGFR3, FGFR2

Column: pone.0098718.s004.xlsx-151-Gene_Sym
Genes (13): FGFR2, MPL, KDR, RET, ERBB2, PTPN11, APC, MET, ATM, KRAS, ALK, PDGFRA, FGFR3

Column: pone.0098718.s004.xlsx-152-Gene_Sym
Genes (13): NPM1, APC, FGFR3, FGFR2, KDR, EGFR, ERBB4, PDGFRA, MPL, MET, ERBB2, ATM, RET

Column: pone.0098718.s008.xlsx-43-Gene_Sym
Caption: have been attached to this paper as supporting information in Microsoft Excel-formatted files (File S5–**S8**)  Deep-sequencing data for six resected tissues from IPMN. (XLSX)  Click here for additional data file
Genes (15): FGFR2, ALK, RET, CTNNB1, PDGFRA, APC, ATM, FGFR3, KRAS, EGFR, SMAD4, GNAS, PIK3CA, ERBB2, KDR

Column: pone.0098718.s008.xlsx-44-Gene_Sym
Genes (14): ATM, FGFR3, PDGFRA, RET, KDR, PIK3CA, APC, ERBB2, KRAS, SMAD4, SMO, EGFR, TP53, FGFR2

Column: pone.0098718.s008.xlsx-45-Gene_Sym
Genes (11): APC, ALK, PDGFRA, KDR, GNAS, KRAS, FGFR3, ERBB2, EGFR, SMO, FGFR2

Column: pone.0098718.s008.xlsx-46-Gene_Sym
Genes (14): FGFR3, KRAS, PDGFRA, ERBB2, AKT1, TP53, EGFR, CTNNB1, APC, ATM, GNAS, RET, KDR, FGFR2

Column: pone.0098718.s008.xlsx-47-Gene_Sym
Genes (12): SMAD4, RET, APC, TP53, FGFR3, MET, KRAS, PDGFRA, FGFR2, KDR, ERBB2, ATM

Column: pone.0098718.s008.xlsx-48-Gene_Sym
Genes (10): FGFR3, GNAS, AKT1, PDGFRA, KRAS, KDR, APC, ALK, FGFR2, ERBB2

Column: pone.0098718.s001.xlsx-1-Gene_Sym
Caption: case have been attached as supporting information to this paper as Microsoft Excel-formatted files (**File S1**)  Deep-sequencing data for nine pure pancreatic juice in normal pancreas. (XLSX)  Click here for additional data file
Genes (16): SMAD4, RET, FGFR2, KIT, ATM, EGFR, PDGFRA, ALK, APC, FGFR3, RB1, ERBB2, KDR, TP53, CDH1, PIK3CA

Column: pone.0098718.s001.xlsx-2-Gene_Sym
Genes (12): FGFR2, MET, PDGFRA, ERBB2, TP53, APC, STK11, RET, KIT, FGFR3, KDR, ATM

Column: pone.0098718.s001.xlsx-4-Gene_Sym
Genes (10): EGFR, KDR, AKT1, PDGFRA, RET, APC, ATM, TP53, SMARCB1, FGFR3

Column: pone.0098718.s001.xlsx-5-Gene_Sym
Genes (8): APC, FGFR3, PDGFRA, KDR, EGFR, FGFR2, AKT1, RET

Column: pone.0098718.s001.xlsx-6-Gene_Sym
Genes (7): PDGFRA, ERBB2, ATM, FGFR3, SMAD4, KDR, APC

Column: pone.0098718.s001.xlsx-7-Gene_Sym
Genes (8): PDGFRA, ERBB2, FGFR3, FGFR2, ALK, KDR, APC, EGFR
